Paper: PMC9942420
Source: Rummagene, which extracts columns of genes from supplementary tables. Genes are given as human symbols even where the study used another organism, and not in the table's order.

Column: 12943_2023_Article_1736.nxml--Subunit
Caption: of SWI/SNF subunits attributable to epigenetic silencing or other mechanisms has been reported (Table **4**)  Altered expression (Tumor/Non-tumor) of SWI/SNF members in hematological malignanciesARID1AARID1BBCL7ACTCLBCL11ABCL11BSMARCA4SMARCB1CTCL (SS)
Genes (14): ACTL6A ARID1A ARID1B ARID2 BCL11A BCL11B BRD9 PBRM1 PHF10 SMARCA2 SMARCA4 SMARCC1 SMARCD2 SMARCE1

Column: 12943_2023_Article_1736.nxml--Unnamed_0
Genes (11): ARID1B ARID2 BCL11A BCL11B BCL7A BRD9 DPF2 OGN SMARCC1 SMARCD1 SMARCD2

Column: 12943_2023_Article_1736.nxml--SWI_SNF_subunit
Genes (8): ARID1A ARID1B BCL11A BCL11B BCL7A SMARCA4 SMARCB1 TSPYL2
